Gene lists read by software from the paper's tables and supplementary files (Rummagene). Names were converted to human gene symbols, whatever the organism studied; row order is not kept.

Genes (15): ASXL1, BCOR, CBL, CEBPA, DNMT3A, ETV6, EZH2, FLT3, JAK2, NF1, RUNX1, SF3B1, SRSF2, TET2, U2AF1
Column: cas0106-0329.pdf-1-Mutated

Paper: PMC4409874
